Paper: PMC12078327
Gene lists read by software from the paper's tables and supplementary files (Rummagene). Names were converted to human gene symbols, whatever the organism studied; row order is not kept.

Column: Data_Sheet_1.PDF-3-Notation
Genes (6): C2 C3 C4A C5 C6 C7
